Source: Rummagene, which extracts columns of genes from supplementary tables. Genes are given as human symbols even where the study used another organism, and not in the table's order.

Genes (10): ATP5PF, F10, F11, F12, F2, F3, F5, F7, F8, F9
Column: 13071_2020_4547_MOESM1_ESM.docx-0-Fragment_No
Caption: Sequences of short mitochondrial genome fragments (cox3-cytb, rrnL-rrnS) and partial genes (nad4, nad**1**)  Additional file 1: Table S1. Sequences of primers used to amplify and sequence the mitochondrial genomes of Tamerlania zarudnyi and Tanaisia sp

Paper: PMC7807500
